Paper: PMC10575770
Gene lists read by software from the paper's tables and supplementary files (Rummagene). Names were converted to human gene symbols, whatever the organism studied; row order is not kept.

Column: 41380_2022_Article_1938.nxml--Gene_symbol
Caption: to autism [3, 4]. Therefore, we initially focussed on this class of variants in **1**  Summary of rare genetic variants encoding genes that are either inherited or de novoKMT2CANKRD11SETD210ATP2B2CUX1JADE2MTORBRPF1ESR1MAP2SEMA3FYTHDC1CHD7SONPREX1PTPRTRIMS2KDM5ADYNC1H1KDM3AZBTB18TAF4CLOCKJAG1NCOR2STXBP5LTNS3TTC28PTCH1PHLPP1CASKIN1WDR7FAT3MACF1InheritedPCDH1VCANPCLOPSMD1TP53BP1DGKI
Genes (40): ANKRD11 ATP2B2 BRPF1 CASKIN1 CHD7 CLOCK CUX1 DGKI DYNC1H1 ESR1 FAT3 JADE2 JAG1 KDM3A KDM5A KMT2C MACF1 MAP2 MTOR NCOR2 PCDH1 PCLO PHLPP1 PREX1 PSMD1 PTCH1 PTPRT RIMS2 SEMA3F SETD2 SON STXBP5L TAF4 TNS3 TP53BP1 TTC28 VCAN WDR7 YTHDC1 ZBTB18
